Gene lists read by software from the paper's tables and supplementary files (Rummagene). Names were converted to human gene symbols, whatever the organism studied; row order is not kept.

Genes (291): ABL1 ACTG1 AKAP9 ALK APC ARAF ARID1A ARID1B ARID2 ASXL1 ASXL2 ATM ATRX B2M BACH2 BCL10 BCL11A BCL2 BCL6 BCL7A BCOR BCORL1 BCR BIRC2 BIRC3 BLM BLNK BRAF BTG1 BTG2 BTK CALR CARD11 CASP8 CBFB CBL CCND1 CCND3 CD19 CD22 CD274 CD58 CD70 CD79A CD79B CD83 CDC50A CDK4 CDKN1B CDKN2A CDKN2B CDKN2C CEBPA CHD2 CHD4 CHEK2 CHUK CIITA CREBBP CSF2RB CSF3R CTCF CTNNB1 CUX1 CXCR4 CYLD DDX3X DIS3 DNMT3A DNMT3B DTX1 EBF1 ECT2L EED EGFR EGR1 EGR2 EP300 ERBB2 ERCC4 ETNK1 ETV1 ETV6 FAS FAT1 FAT2 FAT3 FAT4 FBXO11 FBXW10 FBXW7 FGFR2 FGFR3 FLT3 FNDC3A FOXO1 FYN GATA1 GATA2 GATA3 GCSAM GMPS GNA13 GNAS H1-2 H1-3 H1-4 H1-5 H2AC11 H2AC17 H2AC6 H2BC17 H2BC5 H3-3A H3-3B H3C2 H3C8 HLA-A HLA-B HLA-C HRAS ID3 IDH1 IDH2 IKBKG IKZF1 IKZF3 IL2RG IL7R INTS12 IRF1 IRF4 IRF8 ITPKB JAK1 JAK2 JAK3 KDM4C KDM6A KDR KIT KLF2 KLHL6 KMT2A KMT2C KMT2D KMT2E KRAS KSR2 LCK LTB LYN MALT1 MAP2K1 MAP2K4 MAX MECOM MED1 MEF2B MET MGA MLH1 MPEG1 MPL MSH2 MSH6 MTOR MYB MYC MYD88 NBEAL2 NF1 NF2 NFE2 NFKB1 NFKB2 NFKBIA NFKBIE NFKBIZ NOTCH1 NOTCH2 NPM1 NRAS NSD2 NTRK1 P2RY8 PAX5 PBRM1 PDCD1LG2 PDGFRA PDGFRB PDK1 PDS5B PEG3 PHF6 PIK3CA PIK3CD PIK3R1 PIM1 PLCG1 PLCG2 PMS2 POT1 POU2AF1 POU2F2 PPM1D PRDM1 PRKCB PRPF40B PTCH1 PTEN PTPN1 PTPN11 PTPN6 PTPRC PTPRD RAD21 RAD51 RAG2 RASA2 RB1 RCOR1 REL RELN RET RHOA ROBO1 ROS1 RPL10 RPL5 RPN1 RPS15 RPS2 RUNX1 S1PR2 SAMHD1 SETBP1 SETD2 SETDB1 SF1 SF3A1 SF3B1 SGK1 SH2B3 SMARCA4 SMARCB1 SMC1A SMC3 SNX7 SOCS1 SP140 SPEN SPIB SPRY4 SRSF2 STAG2 STAT3 STAT5B STAT6 STK11 SUZ12 SYK TBL1XR1 TCF3 TENT5C TET1 TET2 TET3 TGDS THPO THRAP3 TLR2 TNF TNFAIP2 TNFAIP3 TNFRSF14 TNKS TP53 TP73 TRAF2 TRAF3 TYK2 U2AF1 U2AF2 USP29 USP6 WT1 XBP1 XPO1 ZFP36L1 ZRSR2
Column: BLOODA_ADV-2021-005284-mmc1.xlsx-S1_Genetic_features-Gene
Caption: Supplemental Data

Genes (157): APC ARAF ARID1A ARID1B ASXL1 ASXL2 ATM ATRX B2M BACH2 BCL10 BCL2 BCL6 BCL7A BCOR BCR BIRC3 BLM BLNK BRAF BTG1 BTG2 BTK CARD11 CASP8 CBL CCND3 CD22 CD58 CD70 CD79A CD79B CD83 CDKN2A CEBPA CHD2 CHEK2 CIITA CREBBP CSF3R CTCF CXCR4 DDX3X DIS3 DNMT3A DNMT3B DTX1 EBF1 ECT2L EGR1 EP300 ETV6 EZH2 FAS FAT1 FAT2 FAT3 FBXO11 FBXW10 FBXW7 FOXO1 GNA13 H1-2 H1-3 H1-4 H1-5 H2AC11 H2AC17 H2AC6 H2BC5 H3C2 H3C8 ID3 IKZF1 IKZF3 IRF4 IRF8 ITPKB JAK1 KDM6A KIT KLF2 KLHL6 KMT2C KMT2D KRAS LTB MAP2K1 MEF2B MGA MPEG1 MSH2 MSH6 MTOR MYC MYD88 NF1 NF2 NFKB1 NFKBIA NFKBIE NOTCH2 NSD2 P2RY8 PAX5 PDS5B PHF6 PIK3CD PIK3R1 PIM1 POU2AF1 POU2F2 PPM1D PRDM1 PRKCB PRPF40B PTCH1 PTEN PTPN11 PTPN6 PTPRC PTPRD RAD21 RAG2 RB1 RHOA ROS1 S1PR2 SETBP1 SETDB1 SF1 SF3B1 SGK1 SMARCA4 SMARCB1 SMC1A SOCS1 SPEN SPRY4 SRSF2 STAG2 STAT3 STAT6 SUZ12 SYK TBL1XR1 TCF3 TET2 TLR2 TNFAIP3 TNFRSF14 TP53 WT1 XBP1 XPO1 ZFP36L1 ZRSR2
Column: BLOODA_ADV-2021-005284-mmc1.xlsx-S2_DLBCL_SNV-Gene
Caption: Supplemental Data

Genes (19): ATRX BCL11A BCOR BCORL1 CD79B CXCR4 ECT2L ETNK1 FAS GATA1 KDM6A PHF6 PTEN REL SMC1A STAG2 TP73 XPO1 ZRSR2
Column: BLOODA_ADV-2021-005284-mmc1.xlsx-S3_DLBCL_CNV-Gene
Caption: Supplemental Data

Genes (210): APC ARAF ARID1A ARID1B ARID2 ASXL1 ASXL2 ATM ATRX B2M BACH2 BCL10 BCL2 BCL6 BCL7A BCOR BCORL1 BCR BIRC3 BLM BLNK BRAF BTG1 BTG2 BTK CARD11 CASP8 CBL CCND3 CD19 CD22 CD58 CD70 CD79A CD79B CD83 CDC50A CDKN1B CDKN2A CDKN2B CDKN2C CEBPA CHD2 CHEK2 CIITA CREBBP CSF3R CTCF CTNNB1 CUX1 CXCR4 CYLD DDX3X DIS3 DNMT3A DNMT3B DTX1 EBF1 ECT2L EED EGR1 EGR2 EP300 ETNK1 ETV6 EZH2 FAS FAT1 FAT2 FAT3 FAT4 FBXO11 FBXW10 FBXW7 FGFR3 FNDC3A FOXO1 GNA13 H1-2 H1-3 H1-4 H1-5 H2AC11 H2AC17 H2AC6 H2BC17 H2BC5 H3C2 H3C8 ID3 IDH1 IDH2 IKZF1 IKZF3 IRF1 IRF4 IRF8 ITPKB JAK1 JAK2 JAK3 KDM6A KIT KLF2 KLHL6 KMT2C KMT2D KMT2E KRAS KSR2 LTB LYN MAP2K1 MAX MEF2B MGA MLH1 MPEG1 MSH2 MSH6 MTOR MYC MYD88 NF1 NF2 NFKB1 NFKBIA NFKBIE NOTCH1 NOTCH2 NRAS NSD2 P2RY8 PAX5 PBRM1 PDS5B PEG3 PHF6 PIK3CA PIK3CD PIK3R1 PIM1 PLCG1 PMS2 POT1 POU2AF1 POU2F2 PPM1D PRDM1 PRKCB PRPF40B PTCH1 PTEN PTPN1 PTPN11 PTPN6 PTPRC PTPRD RAD21 RAG2 RASA2 RB1 RELN RHOA ROBO1 ROS1 RPS2 S1PR2 SETBP1 SETD2 SETDB1 SF1 SF3B1 SGK1 SH2B3 SMARCA4 SMARCB1 SMC1A SMC3 SOCS1 SPEN SPIB SPRY4 SRSF2 STAG2 STAT3 STAT6 SUZ12 SYK TBL1XR1 TCF3 TENT5C TET1 TET2 TET3 TLR2 TNF TNFAIP3 TNFRSF14 TNKS TP53 TP73 TRAF2 TRAF3 U2AF1 WT1 XBP1 XPO1 ZFP36L1 ZRSR2
Column: BLOODA_ADV-2021-005284-mmc1.xlsx-S8_Oncogene_Classification-Gene
Caption: Supplemental Data

Paper: PMC9619185
